Paper: PMC8711556
Gene lists read by software from the paper's tables and supplementary files (Rummagene). Names were converted to human gene symbols, whatever the organism studied; row order is not kept.

Column: fncel-15-772011.nxml--Target_gene
Caption: qPCR using Light Cycler 480 system. Primers and UPL probe combinations are provided in **Table 3**  Primers (Eurogentec) and Probes (Universal Probe Library for Human probes, Roche) used for qPCR analysisALDH1L1CD68GAPDHGFAPIBA1MBP
Genes (6): AIF1, ALDH1L1, CD68, GAPDH, GFAP, MBP
